Gene lists read by software from the paper's tables and supplementary files (Rummagene). Names were converted to human gene symbols, whatever the organism studied; row order is not kept.

Genes (9): IL3RA, TLR2, IRAK1, IRAK4, STAT3, SF3B1, HAVCR2, CD47, CXCR2
Column: fragi-02-719010.nxml--Target
Caption: agent therapy as well as in combination with venetoclax and AZA in relapsed/refractory AML (**Table 1**)  Therapies targeting MDS-SCs in clinical trialsCD123HMAs +VenetoclaxIMGN632MB-102Cyclophosphamide +Fludarabine + PhosphateTIM3HMAsCD47AzacitidineTLR2CXCR2IRAK1IRAK4STAT3SF3B1

Paper: PMC9261372
